Paper: PMC11117643
Source: Rummagene, which extracts columns of genes from supplementary tables. Genes are given as human symbols even where the study used another organism, and not in the table's order.

Column: biomedicines-12-01041.nxml-Table_2-Target
Genes (15): AKT3 BRCA1 CSF3R ENDOD1 KCNC1 MAF MYH2 NTRK3 PALB2 PANX1 RAD51C RFPL3 SLC2A1 SMARCA1 SYCP3
